Source: Rummagene, which extracts columns of genes from supplementary tables. Genes are given as human symbols even where the study used another organism, and not in the table's order.

Genes (20): ABCA7, ACE, ADAM10, ADAMTS1, CASS4, CD2AP, CLU, CR1, ECHDC3, EPHA1, FERMT2, HLA-DRB1, INPP5D, IQCK, MS4A2, OARD1, PICALM, PTK2B, SLC24A4, SORL1
Column: 41598_2024_54569_MOESM1_ESM.xlsx-3_Variants_in_GRS-Unnamed_1

Paper: PMC10873397
